Paper: PMC11832783
Gene lists read by software from the paper's tables and supplementary files (Rummagene). Names were converted to human gene symbols, whatever the organism studied; row order is not kept.

Column: 41467_2025_57094_MOESM4_ESM.xlsx-Fig_1a-Unnamed_1
Genes (22): ABHD14A-ACY1, BCL2L2-PABPN1, CORO7-PAM16, CXCL8, DGCR6, GATD3, GET1-SH3BGR, GPR75-ASB3, HTD2, KIAA0408, NGFR, NPIPA3, PEDS1-UBE2V1, PLA2G4B, PTGES3L-AARSD1, RPS10-NUDT3, SIK1, SMIM11, ST20-MTHFS, TBC1D3K, TNFAIP8L2-SCNM1, ZNF660-ZNF197
